Gene lists read by software from the paper's tables and supplementary files (Rummagene). Names were converted to human gene symbols, whatever the organism studied; row order is not kept.

Genes (7): CEBPA, GATA2, PALB2, RUNX1, SAMD9L, SBDS, TP53
Column: v1.xml-Table_1-Gene

Genes (14): ATM, BRCA2, BUB1B, CHEK2, ELP1, FANCA, FANCI, KIT, MUTYH, PMS2, PTPN11, RAD51D, RB1, SMC3
Column: v1.xml-Table_2-Gene

Genes (14): ATM, BRCA2, CEBPA, CHEK2, FANCI, KIT, MUTYH, PALB2, PMS2, PTPN11, RB1, RUNX1, SAMD9L, TP53
Column: BLOODA_ADV-2026-020262-mmc1.pdf-2-Gene

Genes (8): BUB1B, CEBPA, FANCA, GATA2, MUTYH, PMS2, RAD51D, SMC3
Column: BLOODA_ADV-2026-020262-mmc1.pdf-3-Unnamed_3

Paper: PMC13634093
